Paper: PMC10248568
Gene lists read by software from the paper's tables and supplementary files (Rummagene). Names were converted to human gene symbols, whatever the organism studied; row order is not kept.

Column: tcr-12-05-1254.pdf-3-10
Genes (8): CCR8, MOGAT2, RASGRP2, SELENBP1, SHANK2, STAR, TEX101, TSPAN7
